Paper: PMC10213712
Gene lists read by software from the paper's tables and supplementary files (Rummagene). Names were converted to human gene symbols, whatever the organism studied; row order is not kept.

Column: LSA-2022-01853_SdataF2.11.xlsx-SdataF2_11-elements
Genes (2338): ABCC8, H4C15, RADIL, LIX1L, SLC9A2, TMEM198, ZNF660, RRH, RGN, MBIP, ESAM, FAM120C, DDX25, GLTPD2, ARHGEF39, CRYM, AS3MT, HESX1, CEP70, THOC6, PSMC3IP, WDR90, LIN52, SLC22A31, DEGS1, CCDC77, ZNF280B, DMD, SIVA1, SLC7A8, TMEM170B, DOCK10, TMEM108, SSC5D, EXOSC8, KCND2, SLC1A2, DHDH, CA3, LYSET, NCAPG2, RPL13A, C1GALT1, NCAPH2, GALC, FAM110C, SFTPC, CCDC15, CCDC169-SOHLH2, TMOD1, ALDH5A1, MT2A, ALG6, PDIK1L, ITGA10, WNT8B, MND1, DEPDC1, G0S2, RAB27A, P3H2, RPL36A, TRIM74, NSUN7, IFT38, KNL1, EDNRB, SLC19A3, TSPAN3, MAGEL2, SPC25, ROBO3, ANKRD16, TNXB, PTGFR, MSANTD2, SPC24, IQGAP3, CHRNA2, C11orf96, STUM, DENND1C, CPM, TMPRSS3, PDIA6, CCNA2, MSH6, OTOG, CCDC198, SMIM10L2A, ERP29, H4C3, HK2, THRA, PALS1, AJAP1, MOCS2, DEPDC1B, FCGRT, SLC43A1, MBNL3, VMP1, RPL21, SPIRE2, ZNF331, MPHOSPH9, ADRA2A, RUMY2, POTEI, NKX2-1, NAA16, GCDH, PAIP2B, SPAG9, SLC27A2, CASP4, EPHA5, KIF5C, FOXC1, PIF1, EPHX2, ZWINT, RCCD1, FANCA, LDHD, SPAG8, NNT, FABP5, ADGRF3, SAPCD2, CLN6, CHEK2, GOLGA8O, TAS2R14, NECAB1, TSEN54, PKDCC, EDIL3, MIS18A, VCP, SCNN1D, TOP1MT, KCTD19, RPS9, FAM216A, PBX4, AMPH, FZD7, NDRG2, MAL2, ENOSF1, PRRT3, IFNE, PKHD1, LAMA2, RB1CC1, IRX5, SRXN1, CCDC18, PDZRN3, HSF2, GVQW3, SASS6, PECR, POSTN, AQP6, TMEM245, APOBEC3B, HSPBAP1, C9orf40, ART5, C9orf152, BRCA2, ABCC4, LAMA4, LANCL3, NADK2, ST6GALNAC4, BLMH, MRPS6, HMSD, GUCY1B1, STK32B, UBE3D, IVD, CAND2, HMGA1, TRIP13, NAALAD2, PNISR, HMGCS1, HROB, IL1RAPL1, LAMA1, HSPA2, SACK1E, STARD4, GPRASP2, KRT5, THSD8, CLIC3, ZNF280C, TRPV4, HMGB2, RNASET2, GATM, MUC5B, FAT4, KBTBD7, PTPRZ1, ASCL2, GPR61, SLPI, LIPH, SLC22A3, CENPL, SNRPA, SLCO4A1, RUMY1, AIF1L, SCARB1, FGFBP3, MYCN, CEP78, LSM6, TFAP4, TARBP1, MYBL2, TTN, UBE2S, HAUS7, POLR2A, SNRPF, MAP1LC3B2, ANP32E, JCHAIN, PPIL6, ZNF580, EBPL, PRKCA, ZNF233, ORC6, GATA2, NTM, PLXDC1, PLA2G4E, ST8SIA5, KCNQ1, JMJD7-PLA2G4B, HMGN2, ACSS2, NCAPG, TDRD3, SOBP, TACR1, TMEM191B, EPHA7, RMDN2, CCDC14, SDHAF3, GLB1L2, TRERF1, RGS5, SLFN13, ZNF704, CGNL1, MTBP, SMC2, SLC6A6, SLC38A11, NR2F2, CENPM, PPFIBP2, RFC4, CHST10, NEDD4L, ESR2, TELO2, MBLAC2, ZNF695, H3C2, COQ8A, QTRT1, PXMP4, ATXN7L1, ETV1, CES1, RNF133, RTKN2, LRIG1, DEK, PREX2, FN3K, PAIP2, CHEK1, CDCA7, TRMU, HNRNPA1L3, TCP11L2, IQCC, B4GALNT2, LRRC26, LGMN, XKR5, DENND2A, LTC4S, PPP2R5A, DBF4, PHF19, ZCWPW2, LIN54, RPL7A, PEBP1, SNX22, ARK2C, NEUROD1, SCLT1, DACH1, ABHD14B, EEFSEC, NAP1L5, PRTG, APIP, FAM111A, TMEM238, CLCNKB, TRIM73, KRT15, SCARF1, FCGBP, TFCP2L1, TMEM143, GPRC5B, CDKN2C, CHCHD6, BCAT2, CORIN, CRIPTO, NTS, POLE2, MCM7, KIF26A, ADAT2, NASP, ST3GAL3, NOVA1, PRKD1, OSBPL1A, PCLAF, CCDC180, CENPF, CHRNA3, ZNF546, ALK, TYSND1, EXOSC9, LIPE, ATP2B1, FUZ, TIPIN, SPIDR, MYB, KIF4A, NECTIN3, CPVL, FEN1, HIRIP3, NUDT13, NME8, ATG16L2, MMP17, FANCG, APOBR, EDN3, PASK, RDM1, RPL5, ERLIN1, LHPP, GPSM2, ACBD4, DEPDC7, PHGDH, CEP192, CLU, EXO1, ATP6V0A4, SMARCA1, TTK, DNA2, QRFPR, PRKAR2B, SVOPL, HPDL, OSR1, PAICS, AGBL5, ZBTB8B, DIRAS3, ITLN2, RPL35, GJB1, WDR76, KIF20B, PSAT1, LETMD1, METAP1D, BUB1B, CHAF1A, ARHGEF28, SHCBP1, PBK, NDC1, HAS3, LMO3, RIDA, CAVIN2, SFMBT1, RGS7BP, PEG3, ANXA5, KCNA4, CHRFAM7A, OIP5, ARHGAP31, ZNF467, DPYD, APOH, RPL29, ZBTB12, ACP3, D2HGDH, FANCE, DNAAF1, NID2, CDC25A, CNTN3, ATP5MC1, CA14, FOLR1, EDEM1, MCTP1, RACGAP1, SAXO6, SEMA4A, FAM156B, ATP2A3, PNN, ING5, DYNC2I2, MCCC1, TSPAN10, ALDH1A1, SAXO2, EMCN, SRSF2, MAGI2, SPATA6L, FANCM, ABRAXAS1, RPS6KA5, CDCA7L, C16orf95, LPL, FAHD2B, PDE7B, PRIM1, LYZ, FBXO17, SMTNL2, FGL1, ETV5, KISS1, PMS1, CEBPD, MRPS26, PLCH1, KIFC1, RPL32, ASIC1, CADM1, CDCA8, KIF20A, SKA2, UNC13B, PTPN13, STC1, KCNG2, NUS1, SPTLC3, ADRB1, MSH2, NARS2, PRKCQ, TMEM92, SNX25, CSF3R, RPL18, KIF11, GSTO2, NLGN1, CAPN6, CALCOCO1, ITIH4, STARD13, ATP5MC2, THNSL1, SLC34A2, XRCC3, AQP3, CIP2A, ABRACL, PRTFDC1, KIT, PRF1, TLR2, IQGAP2, KIAA1210, MMP23B, BMP4, GATA6, HPN, CAMKMT, WIF1, RPS23, STIL, GYPC, PDE6B, VILL, ADH6, COL8A1, MELK, MLPH, POTEF, TAF5, PGC, CAMK2D, SFTPA2, RTL10, TAF1D, CIMIP2C, DLC1, SLC60A1, GPAT3, FILIP1L, SLC15A2, CHIA, FREM1, MRRF, ITPR1, PKN3, TAF6L, ACSM3, FSTL5, DPY19L3, ARHGAP19, SGSM1, RRM2, SPARC, FOXM1, SHISA3, LAMP3, LIMCH1, GALNT16, RPIA, ITGA7, CDC7, MRPL11, SAMD5, TMEM80, TRIM45, NCALD, NPIPB15, PNLIPRP3, PEX6, HNRNPA1, STK39, TSLP, SLC12A2, ARTN, GPSM3, CCDC39, WDR97, AFP, RFXAP, KCNAB2, FANCL, CKAP2L, PLAG1, PJA2, GGCT, MAP2K6, DPH5, SYNE1, THAP9, MRM3, CD3G, PIK3CA, BCAM, GHITM, RUNX1T1, BIRC5, ACOXL, KNSTRN, CENPQ, CEMIP, PTGR2, PFAS, MYZAP, POTEE, GCA, RNFT2, TM2D3, ZNF239, GAS2L3, CBX7, H1-3, TMPO, IRX6, ANKRD44, NSMCE4A, SFTPA1, SHISAL2B, EHMT2, FBXO4, SPDEF, COL11A1, FAM221A, OGT, CACHD1, GOLT1A, TMEM116, MAPRE2, ZNF497, MPV17L, IMPA1, ECSIT, TRIM59, KIF15, PABPC4L, ATP8A1, ARPIN, THEM4, RNASE1, TIGD4, AADAT, RAD54L, AQP1, ARHGAP44, SLC51B, PGR, DEXI, CCDC183, RPS6, BTBD17, FAM3B, CDCA2, CES4A, TBC1D4, PRR16, RCOR2, POLD1, CASP10, CHCHD4, LIG1, CYP3A5, LHX6, EYA1, AHCYL1, NAA40, DLX4, NEBL, SLC11A1, SPRING1, MSS51, SNED1, PTN, LRRIQ3, MYOZ1, MFAP3L, CTNNAL1, E2F8, BARD1, PPP2R3B, GGH, LDHB, MCM6, ARRDC3, EMID1, DNHD1, BRCA1, CDH26, SORCS2, UGT2B7, AR, PROCA1, KBTBD6, SPINK2, RNF138, SMARCD2, LOC102724023, C6orf118, ALKBH2, SLC25A21, CHD1L, ANKRD29, PMF1, TMEM91, TK1, MTX3, CCNE2, TNIK, BEX2, SYNGR1, VGLL1, TCEA1, HEXIM2, RAD9A, PTTG1, SLC16A14, TEDC2, HIF3A, SLC27A5, CIMAP3, NUDT16L1, ZNF354B, RPS15A, GSTA4, DIS3L, H3C14, CIT, SSTR4, AGTR2, RBFA, PEMT, DDC, TST, MAN1C1, RPS5, KATNAL2, OBSCN, MLLT1, BUB1, SST, PAX7, REEP1, SLCO4C1, HCAR1, KCNS1, QTGAL, B4GAT1, RBBP7, ATG4C, CTDSPL, DMXL2, SGMS2, MEIS1, ISOC1, RFC3, NTN5, ADK, OSGEPL1, SERF1A, ENTPD1, RAPGEF4, TSTD1, TFAP2B, SPAG5, ROR2, PSIP1, ZNF566, KIZ, IRX3, IFI44L, AGR2, PLAGL1, TTC6, ZNF883, PPARGC1A, MVB12B, IMPA2, GGT5, BCL2L11, LRRK2, FIRRM, MYO3A, BIVM, KIF12, CTNNA3, BCKDHB, CDCA3, KLF15, PTEN, BEX4, ABHD10, ZNF367, SEMA3E, TIFA, PLA2G6, RAB26, DMRTA2, WDR77, APOC1, RAB8B, GINS3, DONSON, SLC47A1, DLL1, GSAP, FBXO25, E2F2, PARP1, ATAD5, RAD51AP1, RSAD1, CCKAR, NHSL1, BEST1, TERT, CYBRD1, ZGRF1, SLC4A5, RAMP2, MT1E, MTCP1, SBSPON, CDK18, AUNIP, GTSE1, PTBP2, KCTD12, WASF3, CKS2, GUSB, KCNE3, HSPA1A, ABCC2, NEIL3, GALM, RSBN1L, COL9A3, GLS, MAML3, TMEM132B, NOA1, FA2H, XK, KLLN, ACSL1, TTPA, SCML2, TPX2, MTARC2, NPM1, ADAMTS14, SLC8A1, ST7, FAM86B1, SLC68A1, ARMCX3, POLR3G, ZNF395, ANKMY2, TEX11, OBSL1, EEIG2, NETO2, IL11RA, KHDRBS2, APOE, TFPI, AHI1, HHIP, SFTPB, RPL23A, ZNF709, ZNF169, ANKDD1B, HAUS5, MPP2, APOLD1, KCNJ5, RASAL1, ABCB4, GSTM2, STIMATE-MUSTN1, ISX, GABRB2, TUBB4A, MOXD1, PLXND1, FANCD2, RANBP17, RPSA, TAOK3, CSGALNACT2, CDC6, CARF, EXOSC5, C21orf58, FAM13A, MYO15B, GEM, MTARC1, SPRED1, ASB4, PNPLA7, CDK2, SLC25A40, DNMT3B, TPPP3, UTS2B, ATAD2, VSIG2, NUP35, CCNB2, H2AC20, CYB5A, DUT, UGDH, HDC, H3C12, PARD6B, NUDT12, PCDHAC2, SIAE, JPH1, CLDN18, C7orf25, HSD17B14, DCPH1, HFM1, STAMBPL1, IGFALS, RIPOR2, IRX1, APCDD1, CRTAC1, MFSD2A, GOLGA8R, ZNF433, SLC35A1, PPP2R3A, CHAF1B, ALPK1, MROH6, CYP4B1, PODN, PLA2G4F, ANKMY1, CENPW, CDC25B, RASGEF1B, HFE, SUV39H2, MMAB, TPP1, B3GALNT1, SARS2, PLAAT5, CDKN1B, KIF24, CCR4, AQP5, PRPS1, RPL37A, RBL2, ECHDC2, C4BPA, NICN1, RPS25, NTHL1, HMGCS2, CD96, HEXD, ABTB1, ZMYM3, SYT15, PRMT8, ARHGEF26, DGLUCY, RPL18A, NMU, ST6GALNAC3, WDR25, TMSB15A, CFAP68, DERL3, ARHGAP22, CHAMP1, CTSC, BRICD5, PLA2G1B, CECR2, FOXA2, RPS27, MTERF2, LMAN1, PCNA, HLTF, TRIM51, KANSL1L, TET1, PPIH, TNIP3, LIPF, BOLA1, OGDHL, ERMN, CXXC4, POLE, POLA1, DEPTOR, DAPL1, FANCB, TRO, NUCKS1, CDK1, POLR3K, CELF4, ATF7IP2, NKAIN2, RPL4, SCRN2, MROH8, GMDS, ENPP1, HCAR2, NEUROD4, LIN9, CREBZF, XAGE2, HUNK, SPRY1, RBM11, MCM4, HIP1, GSTO1, SOX12, ADAM22, ORC1, ALDH9A1, SMIM45, PCP4L1, FBL, SHE, RFC2, SLC2A12, CCNF, PDZD2, RSPH4A, ZDHHC11, NEGR1, MCM5, CHURC1-FNTB, PTGR1, PNRC2, FTCDNL1, CDK5RAP2, CD274, SLC13A3, CENPN, H2BC15, FAF1, GNB1L, INCA1, OTOGL, SDC2, FTH1, PACSIN1, TMT1A, SCUBE2, SCART1, ANKRD36C, SPMIP8, RPL39, ALDH6A1, LIN7A, CCDC136, HSDL2, TREM1, CYP2U1, HSPD1, RAP1A, SHMT1, EXPH5, GREB1, ADGRF5, MAP1A, RPL13, SPEF2, RINL, MCRIP2, ASPH, OSGIN1, THAP10, PRX, TDRKH, FBLN7, C2orf68, CD8B, LRRC3B, ARHGAP11B, SATB1, CHRM3, ACSL3, FGF9, AKAP7, ZNF891, TM4SF1, TENT5C, TIMELESS, SNRPD1, PTRHD1, SDCBP, ADHFE1, DTYMK, LSAMP, RPS16, SMIM43, RLN2, TACC3, BEX3, TTF2, XYLB, ZNF442, RFTN1, CCDC138, GRB7, CRYZL2P-SEC16B, KCNH6, KAZALD1, NPNT, GSTM4, GPR68, HJURP, CCDC141, HSBP1L1, HSP90B1, ODAM, PALM3, ARHGAP11A, SVIP, ACTRT3, DYNAP, CREG1, PLA2G12B, MCOLN2, TESMIN, POC1A, FRRS1L, ANKRD34A, EGFL7, UBAP1L, ACSS1, GOLIM4, UBE2C, ALDH3B1, RALGAPA2, RBM26, CCDC7, CFAP119, L3MBTL1, WDSUB1, PM20D2, TOPBP1, ZNF732, ACADSB, SLC5A3, GPATCH11, PDE1A, ABCC3, ENHO, IL33, PCDH18, ADAMTS13, ATP6V0E2, SULT1E1, KLHL23, CYTIP, FAM169A, FREM3, GMNN, FHIT, RECQL4, MALRD1, TRPC6, FAM124A, ADAP1, CEP295, PLAAT3, NECAB3, WDR17, TBC1D31, SEMA3G, ASCL1, NPRL2, FBXO5, HCFC1R1, ZNF860, DIAPH3, ZNF682, CHRDL2, SLITRK3, PALM2AKAP2, CRACR2A, KNTC1, SLC29A2, KIAA1958, RPS3A, HPGD, STIM2, NUP210, CACNA2D2, ARHGEF17, CDPF1, GJB6, RAD54B, ARHGAP15, GDPD2, STEAP4, TEX30, EPHA3, CETN3, YJEFN3, ID2, FAM89A, SELENBP1, PCSK9, STK40, CEMIP2, B9D1, HSD17B2, KCNJ8, IGF2R, SUV39H1, E2F1, FAM111B, CNTN1, FBLN1, SPTSSA, LRP2, NR0B2, STOX1, LMTK1, SUCO, H2AZ1, TESK2, WDR86, ZFYVE9, GLB1L3, GNB3, C5orf34, RUMY3, FOXRED1, DLGAP5, POGLUT3, SYCE2, NEMP2, EPHA6, AURKB, FOXJ1, CLSPN, DNAJC19, FKBP11, NT5M, HSD17B8, SMARCA5, SCAI, ACBD7, KCTD6, SYNDIG1L, PMF1-BGLAP, GGTLC1, SORBS1, CCDC110, ARC, MCM10, ALB, PROC, CAP2, PPP1R1B, CYP2E1, ZNF738, CEP55, FHOD1, RBP4, SPATA24, KIF2C, NREP, HSD11B2, GCHFR, RPLP0, LEAP2, BCL11A, HSPA6, ZNF697, DSN1, UNG, GRB14, CCNE1, SMPDL3A, CREM, CDH16, RPS28, CDCA5, CTNNBL1, THEM6, SLC12A5, NAIP, RMI1, MTUS1, WDHD1, AHRR, OPRK1, ISYNA1, CASP1, MZT1, GPD1L, CNTRL, COL14A1, SARDH, RADX, C18orf54, POLR1E, GSDMD, ZNF594, WNK4, ACY1, FUT9, GOLGA8M, SPDL1, SYCP2, CMYA5, FIGN, SARM1, PJVK, ZNF365, CENPP, GRAMD1C, ACVR1C, PLK1, C2CD5, FGD1, ENGASE, AGER, SLC30A4, GCAT, TMEM41B, STAC, RHNO1, TRIM24, B4GALNT1, PPFIA3, DNAI7, FAM241B, PDE4B, CNTLN, SELENOK, SLC16A9, LURAP1L, RASGRF1, ACYP1, RNF169, WWC1, CFD, IDNK, PRC1, PCOLCE, ASF1B, FGGY, C20orf204, NCAPD3, ANKRD24, LXN, CEACAM21, ANK3, FASN, CCNB1, MSTO1, XRCC2, CXCR4, NEIL1, CEP57L1, CCDC150, DDIAS, IGSF9B, GLCE, SLC4A8, DBF4B, GPLD1, TFR2, UGCG, CENPK, NUP62CL, TPT1, ZNF385B, NRP1, RPS10, ZNF114, TTC32, TLE6, NAPSA, ZRANB2, STX3, RRM1, ANKRD36, RPL30, CYP27B1, MAPK15, AMIGO1, RPS18, ESYT3, OVGP1, PHACTR1, PCDH20, BLTP3B, RPL11, C9orf72, PHF10, ARFGEF3, RNASEH2A, KIF7, PRR11, KAZN, TGFBR3, HCN3, CACYBP, PAXIP1, LPAR4, TRIB1, AMBP, MEGF6, GPM6B, GRTP1, FLT4, GPHRB, HEPACAM2, TFDP1, SORBS2, LYAR, ZNF519, TMEM163, AKAP19, MAPK10, HHEX, SACK1D, MYBL1, ZSCAN5A, CTSH, TOP2A, PRR5-ARHGAP8, PRDX3, NCMAP, PRKG1, CATSPERG, SLC26A9, CDH7, NCAPH, AMH, PIP5K1B, SRY, DPY19L2, GRAMD2A, EIF2A, DELE1, NCAM1, TDRD10, CFAP410, PKMYT1, SLC13A2, BRI3BP, MNX1, TBL1Y, CHPT1, KLHL2, DLX3, FAM234B, NUDT1, PRR15L, ZKSCAN8, KLHL3, PRSS35, ADISSP, CLDN5, TMEM125, SC5D, REXO5, TLCD4, TTC13, CTH, ANP32B, TMEM191C, SPRY2, NAP1L2, DUSP16, ATOH8, LMNTD2, HOXD1, SMOC1, MAN1A1, SLC10A4, IPCEF1, SAPCD1, CRACR2B, AQP4, AMN, RPL10A, LTA4H, MEGF11, GJB7, SLC41A1, MAP3K20, PRDM5, BDH1, NT5E, CALML4, GADL1, C5, ZSWIM5, PPP1R3E, WFDC12, FOXP2, CHCHD7, SPIN3, FAM184A, ZNF711, ELL2, ANKRD35, RASSF9, DGKG, LRP5, ALMS1, TUBGCP3, RENBP, DEPDC4, MED30, HLA-DQB2, HSPA1B, ELP5, MACROD1, HMGN5, THBS4, PDIA4, LPCAT1, SLC16A7, CHI3L2, WIPF3, UNC5C, ZFAND1, SLC7A3, CMSS1, GOLGA8S, NPC2, COA5, MT1F, DCLK2, GNAI1, RYR1, TBC1D30, SLC19A2, SOD3, HMMR, MAFG, SLC25A36, TPMT, ARRB2, LRP8, RAB11FIP2, FEM1C, DACT2, TSPAN8, RGS2, SEC62, FMC1, HAUS8, SMARCA2, MST1, PLBD1, ACTR3B, GK, EPOR, SLC25A19, PIR, FGFR2, WFIKKN1, CD320, CD36, PLA2G4B, TRMT11, CAT, RPS15, ARSL, RPA3, SPIN4, FMC1-LUC7L2, SPATA20, TOE1, CMPK2, PLA2G3, SERPINF1, BMX, ITPRIPL1, N4BP2L1, SCGN, GINS2, GLYCTK, RFLNB, GIPR, CRISPLD1, PCED1A, TAS1R3, RPS24, TSPAN4, DHRS13, MTMR7, OTX1, COL11A2, SEMA4D, CADPS2, FANCC, HMBS, SNX5, CEP57, CENPU, CASD1, KCNJ11, NDC80, FNIP2, FMO5, PABPC1L, GDPD3, CAMK1D, SEC31B, FAM156A, OMA1, TPP2, SLC4A4, SERP2, BLM, NR1H3, DYNC2H1, PYROXD2, POLR2K, PLIN2, CA2, DHFR, SCIN, FGF10, SLC10A2, PFKFB2, RRAGD, KCTD3, DCXR, FAM8A1, LBR, GPT2, SFTA2, RORC, TCF19, RPL31, CYP4X1, ACOT12, GAS2, RNF128, MIA, MANEA, H1-5, RIPPLY3, LMNB1, MMS22L, LRR1, PAK6, PARPBP, CCDC78, TFF3, NFATC3, AZGP1, FZD10, CENPH, SGCE, TRIL, NEK2, RHOT1, TMEM106C, ECI1, APBA1, TROAP, SLC43A3, MCM8, ACSS3, TMT1B, SMAGP, SLC46A2, TUBA1B, MIS18BP1, SPRY4, RNF157, CARS2, SULT1C2, EPGN, RUMY4, ATPAF1, MAPK12, ATP6V0A1, ADAMTS6, SHH, POLG2, DCK, TRIM71, LRRC36, TEF, TSEN2, SFXN2, FBXL5, SNX10, ZNF850, CENPA, PLCXD1, TSPOAP1, FOXRED2, DNAH2, FRMPD3, DMRT2, CENPV, CEP128, NCAPD2, CEBPA, ATP2C2, ADCY8, PMEL, B3GAT1, RPL37, KIF18B, LPXN, ANLN, CABIN1, PELI2, ZGLP1, ADH1C, TMEM52, IFI30, SLC35G1, UBE2T, SHC3, USP1, ABHD14A, SMIM10, PELI1, DUSP6, GMPR2, HES1, PSMG4, IZUMO4, RMI2, MMACHC, GSR, DSCC1, CA8, ITLN1, HEBP1, KCNK5, MRE11, PDGFRL, CYP1A1, ARHGAP33, MDFIC, HELLS, YOD1, SKP2, SAP25, PDE4D, MTHFD1, SH3GL2, ADAM11, ZNF692, PDP2, USP12, PDE3B, SMOC2, AP1S2, COL9A1, WARS1, DDX11, SCN2B, ZNF878, TMEM64, SORCS1, TACR3, CD302, TMEM256, UBXN11, H2AX, ROR1, RPS12, GRIP2, PNMA6A, BICC1, KL, CENPI, DZIP3, SGO1, KHK, RPL27A, ACSL5, NHLRC4, SFTPD, ZFP14, PCDH17, GPC3, SLC2A4RG, LHFPL6, THBD, ADAMTS1, NSD2, KRT4, RPS13, PRR22, FBN3, ATP13A4, SNAP23, CD44, HTR1B, TNFSF15, IGDCC3, ARHGEF35, MCM2, CALML6, GYG2, FAM3D, NUDT17, IMMP1L, JMJD7, TIMD4, LYRM1, GPHN, SLC25A27, EPDR1, C3orf80, LMCD1, TMEM97, ETV4, CDKN3, DET1, LRRC8D, HSD17B4, DUSP2, DAAM2, FGFR4, HYAL4, BKGD, SYDE2, WNT7B, TCEANC, SEL1L3, TTC21B, OSBPL10, SLAIN1, RHOBTB1, RPS8, CD48, RPS2, NEMP1, RPL34, YBX2, TIPE1, SPTSSB, TONSL, ELAPOR1, SMIM10L2B, CERKL, MZF1, SLC16A10, TMEM220, PEG10, FBXO3, COQ2, RPS26, HSPA5, AURKA, GOLGA8B, ELF5, SLC4A10, RAB3A, PDS5B, MPC1, CENPE, AMT, OAZ2, ALOX15B, RPS11, ZBED3, MTERF4, POU2AF3, ARL17B, APOM, RAB17, USP13, DAPK1, AQP7, IRX2, MC4R, SMARCD3, INSM1, IGFBP6, RPS29, YEATS4, DNAH1, DTL, PLK4, CLGN, ANKRD36B, RPL22, CABLES1, DPYSL2, HLA-DQB1, MASTL, MGAT3, CST3, CCDC92, AXIN2, LCN12, GSDMB, TNFRSF19, CDC45, NEUROG3, CDC25C, CLDN15, BORA, AMY2B, GALT, DCLRE1C, AEBP1, ASAH1, ST8SIA4, ADGRB3, PPAT, KHDC1, DCLRE1A, FTL, CENPO, CKS1B, SEMA4G, FBP1, KIF18A, SCARA3, ERCC6L, MACROD2, ARGLU1, ELOVL2, SACM1L, H3C8, ITM2A, MID1IP1, LYRM7, TYMS, PABPC5, ARL8B, PHACTR2, CPAP, HPCAL1, RPL26, TICRR, ZMYND8, TMEM18, AARD, TRAIP, TRIB2, KCTD14, COL26A1, PSAPL1, EMILIN3, ODC1, MEF2B, TRPM1, SP5, DMC1, GABARAPL1, C6orf163, MPP7, SGO2, PHTF2, RAVER2, POLR3GL, ARID5B, PDE8B, NRCAM, PAN2, PAXX, CORO6, EML1, DFFB, VWA5A, DAPK2, ILRUN, ACCS, CFAP95, RBBP8NL, SKA1, PSRC1, GNRH1, DPF1, SPIN2B, ETFBKMT, IFT80, NLGN2, IL17D, GOLGA8Q, EGF, BMP3, ANXA2R, MYO15A, RBMX, AFF3, KAT2A, CDT1, RPL14, MEOX1, ADAMTS3, KIF14, ANXA9, RIBC2, SAMD13, IPMK, SKA3, MAPDA, MYLIP, PRDX6, RAPGEF5, SKIDA1, BCOR, ZNF730, GSTT2B, ENPEP, ITGB3BP, RPS3, NPC1, CTNND2, SUSD2, KIF23, RGS17, BEND3, TDRD12, FASTKD3, CYP4F11, SAMD9L, RFC5, TMEM243, GCNT2, HAGHL, CDK4, ZMYND12, POLQ, TMEM45B, PRODH, CHRDL1, SH3YL1, ITPRID1, ANKRD18B, IRAK1BP1, SLC1A5, VRK1, DBP, NHLRC3, CPNE3, CISH, FZD4, BAIAP2L2, ATP2A1, IMPDH2, AVPR1A, RPS21, ASRGL1, FBXO43, SULT1A1, RPS4X, CFTR, SLIT2, REX1BD, RNF180, POLD3, LUC7L3, MLXIPL, CDH12, ESCO2, SLC46A3, MTMR8, PLPP5, TENM3, ASPM, LAPTM4A, RBL1, NUSAP1, SLIT1, NME4, DDAH1, LRRTM1, KANK1, SLC7A2, ECT2, SOSTDC1, DHTKD1, ESPL1, FAM24B, HIBADH, NUDT6, RPL19, POGLUT2, UBR7, PHB2, ALDH3A1, HAVCR1, SMO, BRIP1, LOXL3, MXD3, FLRT1, C16orf89, MRNIP, PIMREG, CLUL1, BCO1, CCSAP, LNP1, TMCO6, MNS1, CSKMT, CHTF18, LTF, PRSS8, NAMPT, POPDC2, PAX4, ITIH2, TMEM216, KCNAB3, CRTAP, SLC7A11, CAPN9, GTF2IRD2, PALMD, TMEM213, SPX, C8A, LSM5, PLA2G12A, MAD2L1, RORA, SLC39A5, PON3, HAUS4, GNG7, PDCD4, LIFR, SLC6A14, SOX2, NUDCD2, CITED2, UCHL1, LRRC17, GOLGA8N, PLIN5, FMOD, FRMPD4, C12orf57, C2, SMC4, SLC6A3, SH3BGRL2, C1orf116, LHX2, TUB, RAP1GAP, TMEM164, SCGB3A1, TPD52L1, PIK3C2B, ACAT2, GINS1, GSTM5, ZRANB3, ANO5, ELP4, PXMP2, SNRNP25, IL17RB, ERICH2, NHLRC2, PHYHD1, VSIG10, TENT5A, HACE1, RPS7, MTFR2, HASPIN, TXNDC5, TRAF3IP2, BMPER, LGI3, GCSH, GPR63, TXNRD1, TSNARE1, CD93, RPLP1, NRGN, EFHB, INCENP, ST3GAL6, MSH5, ANKRD34B, PLPPR1, GPR160, PER3, PCSK4, PIK3C2G, ZNF710, VAMP1, FGFR3, MKI67, PRDM6, FAM117A, KBTBD11, CAMK2G, BMP2, RPL41, ACTMAP, TEDC1, CCNB1IP1, KLHL32, MCM3, CYP2C8, TSPYL2, CYP2W1, NACA, H1-10, PAQR6, FPGT-TNNI3K, IGFBP5, KCNT2, GALNT12, MRPL1, SMAD9, RPLP2, LRRC45, CCHCR1, EPB41L2, NPFFR1, CDC20, PABIR2, CTSF, KLF8, BRI3, NRROS, CCDC88A, LRRCC1, ATP11A, HORMAD2, FBXO16, TXNDC16, HSPB8, FANCI, WDR62, POLA2, CYB5R5, RPL3, PAQR5, NUF2, IDI1, NUDT7, PRRT1B, TCN2, RPL17, RAD51, GKN2, BGLAP, CYP2B6, MRPL16, DUSP19, BCL2, GLS2, AIDA, CEP83, CASKIN1, EFEMP1, MPZL3, UHRF1, MTRR, PEX11B, SYNE2, GAB1, GINS4, DLG2, MUTYH, SLC2A3, RPL12, DNAI4, NAA38, COL2A1, GPC5, EIF2D, CLEC2D, GKAP1, MLKL, PTPRCAP, DLG3, ASPNAT, USP51, KAT2B, KIF22, EDARADD, MALL, IGFLR1, UBXN8, SHISA2, PARM1, FGF13, VEPH1, MUC15, GRM8, TBX1, SLITRK5, GNG11, IFT172, LGR6, CNMD, HPSE, SNX30, PTPRN2, PEA15, CCDC85B, EME1, SOX5, C20orf96, NUDT15, ABCA8, RIMBP2, CRISP3

Column: LSA-2022-01853_TableS6.xlsx-TaqMan-Target
Genes (21): CD47, HPRT1, CDKN2A, TNC, GAPDH, NKX2-1, TBP, CDH1, KRT8, DPP4, SFTPB, MMP7, VIM, FN1, CDKN1A, IGFBP3, SFTPC, CDH2, KRT17, COL1A1, TGFB1
